Paper: PMC5707401 (part 4 of 5)
Source: Rummagene, which extracts columns of genes from supplementary tables. Genes are given as human symbols even where the study used another organism, and not in the table's order.

Column: 41598_2017_16695_MOESM2_ESM.xlsx-PRPF19_conventional_SILAC_AP-Gene_names
Caption: AP, we analyzed its ability to identify the interaction partners of the well-characterized RBUL PRPF**1**  Supplementary Table 1
Genes (1670): RADX APPL1 COPZ1 MAT2A PKN1 TIMM44 MARK2 RNGTT PGAM5 HADHA WDR25 CKAP5 EIF3B RO60 GEMIN5 CHERP ADPRS FAM76A GAK RPL34 SLU7 LSM12 ZGPAT COPG1 ACTR2 KPNB1 LDHB ELAVL1 DDX47 RICTOR RPS3A ISOC1 SSR3 PABPN1 SACK1H PSMD2 KIF7 DNTT DHX29 SUGT1 WDR77 UCK2 CHD1L ADNP ATP5F1A GNB1 NFXL1 MLST8 MYO6 NOC2L SCRIB CLPX DARS2 MRPS5 EHD4 INTS7 SERPINB3 RPF2 RPS29 CNP HNRNPU SF3B1 S100A7 CLIC4 NUP37 COPB2 UAP1L1 GLO1 ACO2 HSPA2 NUP188 SBSN FKBP4 XAB2 PSMB3 PPIL1 POLR3A CELF1 SKIC3 SART3 HSPA9 ACTR1A OAT RPSA YARS1 HMBS H1-0 NDUFS1 GFM1 PYCR1 LRCH3 RACK1 FAF2 ATXN2 ZDBF2 FAM120B VPS8 NSUN4 SPNS1 ZW10 RNPS1 CDC27 PSMC2 BAG5 HPS6 CCDC47 ABCD3 IGF2BP3 AFG2B NEK9 CS PGM3 PPP4C EIF2B4 MKI67 CHTF18 DICER1 IPO8 HEATR3 RBM39 CDC42BPB PGLS AKAP8 TRA2B RPAP1 EIF2B1 PRMT6 NOM1 FAHD1 HSPD1 MTR ZNF24 MAP1S VPS33B CHD8 CPSF1 ACAT1 ARCN1 ASNSD1 SLC25A12 SMC3 TBCE SFXN4 SEC24B TUBB LMNB1 ACADM TP53RK H3-7 UTP18 COG2 BUB3 ACADSB C1QBP DPM1 HNRNPA3 MT-CO2 NOLC1 TUBA4A ATAD3A GTF3C4 RPS19 TIAL1 PCNA GRB10 STXBP1 EIF3F A2ML1 GCN1 SBF1 CIAO2B ZNF326 FUBP3 ZNHIT6 ALDH5A1 GTPBP4 DHX34 YTHDC2 HEATR1 CAPN1 SRM RFC4 CBX3 HLTF TRMT112 SF1 DDX23 UBL4A LTF MMS19 PRPF19 UCHL1 UBA1 VPS26A TAB1 C2orf72 NUBP2 SFPQ TAB2 USP19 MRPS7 RPL13 CKAP2 KIF2A MACROH2A2 ALOX12B BLVRA POLR2E COPG2 VARS1 TKT RFC2 HAL RUVBL2 ARHGEF2 CWF19L2 YOD1 USP54 VCPIP1 TM9SF3 RPS11 RNASEH2B UFL1 EEF1G MED23 RPL17 DNAJB12 ERC1 RPL30 RB1 PPP1CB NUB1 RBM15B QRSL1 PSKH2 CLIC1 HSPB1 LRBA ARAF RFC5 TRAPPC8 NANS UBE3C KNTC1 MCM7 TRIM28 H1-4 NBAS THOC2 HINT3 BAZ1A IRS4 SF3A1 NKTR EIF4G2 MRPS18B POGZ ANLN PSMA6 CDK5RAP2 ATP6V0D1 HNRNPDL C10orf88 IDI1 SRSF3 PSMG1 COPB1 PPIH SLC25A1 FBXL12 THOC5 SNRPD1 NPHP3 MAT2B NAA15 PSMB2 SCUBE1 PTGES3 PFDN5 MYOM3 CAT UBAC2 DCAF13 ISY1 PITRM1 POLD1 RPL24 SLC25A15 RBBP7 PGK1 POLR1D PPIB PPIL4 HACD3 BCCIP RBM10 SEC16A HMGCS1 PUS1 HSP90AB1 TTF2 FAM120A TMEM165 CDC73 GANAB CREBBP AIMP2 ESYT2 PSMA3 CRNKL1 SEC23A TARS2 DENND4A TGM5 PSPC1 RBBP4 CSTF1 HSPBP1 RIOK3 VPS52 SEC24C DCAF7 PDCD6IP LONP1 RPS14 JUP MDH2 DCTN6 ACTN4 NIPSNAP1 MYH9 RPS25 HSDL2 CFL1 SFXN1 RMDN1 NDUFA10 TBC1D4 SMCHD1 DAP3 RIPK1 CDSN CEP170 CSTA NPM1 SUPV3L1 ERLIN1 MCM4 PARS2 MELK AK2 COPS8 RPA3 EIF3L HECA P4HB CTBP1 PARP1 LRRC15 USP42 MID1 IMPDH2 USP7 MAP4K4 HSP90B1 YTHDF2 MCM3 HIGD1A RAD51C MRPL43 HNRNPAB EXOC8 RHOG SPR POLR2H NOP58 METTL13 KCTD10 CDK9 IARS2 PYGL TTK ATIC DHX8 CTH MTFR1 MTPN NVL DUS3L DHX38 PSMC3 TBCB CPSF4 AP2A1 ARL8B ATXN2L RPS23 TANC1 GAPVD1 NMD3 PSMD14 WIPI2 ERC2 SSU72 ODAD4 SLC25A22 POLR1A FLII CTPS2 RFC1 PDPR NUFIP2 GRSF1 NUDC SBDS IPO9 IPO11 RAE1 TIA1 EPRS1 UBR1 DNAJB6 SCFD1 RPA1 DYNLL1 PFDN2 RPL23 CLTC THOC6 POLR2A WDR45B CARS2 IDH3G RTCA AKAP8L UBE2M RPTOR CDKN2A SDF4 EIF3M DDX52 DAZAP1 TUT7 KPNA3 TOE1 ARIH2 ZG16B RPL35 USP16 TFB1M WDR82 DYNC1H1 GYS1 CSRP2 LEMD3 TENT2 GSTP1 PABPC1 SART1 IARS1 DSTN HSP90AA1 POLR1C ELOC AP1S1 PTPN2 MOCS3 EDC4 IDH3A SDHA FASTKD2 SLC25A11 YBEY GAPDH RAD50 TXNDC9 REL ALDH9A1 GATD1 PFKP MRPS14 H4C1 PARP2 NUDT4 NUP93 CCT2 PAPSS1 GNAI3 LYPLA2 SLC25A5 HSPA8 TUBGCP3 PNN PCCB SRP54 CHD2 RAB7A KNSTRN PDXP KARS1 RNASEH2A MKRN1 MRPS11 PYGB GMPPB CCDC93 RPS20 NUP98 CC2D1A UQCRC1 HTATIP2 ETF1 SMARCA4 HIBCH TPI1 HELLS YWHAH CDK5RAP1 URI1 TMEM11 CLTB ARHGDIA ACTBL2 PRPF31 ERH ATXN10 WARS1 LRPPRC TIMM8A RPL6 GPD1L DIMT1 RPA2 GTPBP2 KIF4A GRWD1 NSUN5 FDPS CDK5 YBX1 EIF4E GRHPR VCP AZGP1 RPS27L FHL1 URB1 RCC1 RNH1 SGPL1 SEC31A SNU13 OXCT1 TECR SRRM2 DNAJC3 PLAA CTNND1 PIN1 XRCC6 DNAJA2 ZZEF1 CWC15 TMSB4X ADAR GART TARBP1 MTHFD1L SYPL1 NCCRP1 TOMM20 PSMC4 KPNA1 RNF213 CAND1 RPS9 FLNA DDX56 THUMPD1 SENP6 PKN2 LARP4 RBM28 RTCB APOD FANCI L2HGDH PRPS1 GTPBP6 SMAD5 ACACA TUBA1C ACP1 CUL5 EIF6 FNDC3A MCM5 GSK3B PAICS SDHB POLRMT DDX20 ANXA1 ALG1 SFXN2 RRM1 IPO4 PSMA5 ALDH1L2 MSH3 SNX17 ATG4B MRPS21 SRP14 TP53BP2 POLA1 ASCC3 PDIA3 EEF2 NBN ZMYM1 AHCY ECHS1 ACBD3 UTRN EIF2S1 NUP160 RIC8A TPR RPL28 SERPINA12 THRAP3 RPL10 HBS1L RBM8A DHX30 WAPL NPM3 MSH6 PCID2 RPL27 NUP50 EIF4A3 PRKDC SRSF7 CD2BP2 SLC27A4 CDC37 MAGED2 LANCL1 TARS1 EDC3 PBRM1 H3C15 XRCC5 SENP1 AFG3L2 PRDX2 DDX17 RPL18A CAD GIGYF2 RARS1 BRCC3 FARSA RPS12 FTSJ3 DHX36 HECTD1 CTBP2 GET3 CKAP4 TXN RCL1 HDDC2 DCP1B ZNF638 TBCD TRAF2 NUP107 ATP5F1C UFSP2 HNRNPM PFKM NAP1L1 DGKE TOP2A LPCAT1 MLLT11 CDC45 LSG1 DRG1 AGPS PRP4K XRN2 ETFA ERP29 GALK1 GPT2 IGF2BP1 HSD17B12 CCT8 DECR1 EIF2AK2 OBI1 NUP210L FASN TRIM25 SNX9 TXNDC17 ABRAXAS2 RFC3 KIF13B GGCT PCBP1 MPG MAPRE2 DIS3 XPOT KHDRBS1 URB2 MAGOHB CISD1 USO1 RPL18 BCLAF1 CBR1 PRPF8 PDS5A PI4KA MCM3AP MYO1C FECH EEF1B2 THNSL1 RPL35A EFTUD2 RPS6 COQ5 GTF3C5 RNF138 CASP14 AP2M1 ARMC6 CDC5L NUCLEOLIN ATP5F1B TCAF1 SMG6 CAPZA2 IPO5 USP9X STUB1 RPL10A SNRPE NTPCR HMCES CPSF6 PSMD11 ZMYND8 CHEK1 HAX1 NONO PSMB1 HSD17B7 PTMA DDX39B CDK12 HNRNPF ORC3 RPS16 CSTB RPS27 SF3B6 THOC3 FIP1L1 NF1 RPL32 RAB13 MSI1 CMAS ZMYM3 COQ8A CIAO1 TRIP13 SLC25A20 NT5C MATR3 MRPL12 DSP ANXA11 DDB1 DLD KDM2A AARS2 ACTL6A MAP2K7 FSCN1 RCN1 MAEA NUP85 MTHFD1 IFIT5 CNBP TRABD HNRNPA2B1 MRPL37 DDX49 HSPB8 ITPA HSPA4 ALDH3A2 APOB SERPINI2 GMFB DHX15 CSDE1 USP24 ZNF207 BAG2 UMPS NCBP1 CWC22 MRPS35 NUP155 CDC40 DCP1A PFDN1 PSMA4 AK4 MCM6 FAU SNX27 ANAPC1 SAFB MACROH2A1 OTUB1 HDAC1 AK1 CCT6B BUB1B DCTN2 SFXN3 QNG1 COMT PYCR2 ERBIN RPL9 ALDH16A1 NDUFS3 EIF3I CACYBP RPS18 XPO5 ENO1 MED14 GFM2 XPO1 GNB1L DDX28 FBL TUBB3 MRPS23 MICOS13 PPHLN1 AAAS HTT TNPO1 CIP2A PSMC5 HSPA1A TUBB4A RPL29 TFIP11 DRC11 RNASEH2C SMC1A ZMYM6 BRIX1 DSC3 PPIE ACSL3 ACAT2 S100A8 POLR1B AP1B1 KIF5B HDHD5 DSG1 SSRP1 POLDIP3 EXOC5 DUSP12 SUCLG2 ACTB CCDC12 PPP6R1 CSNK2A2 RPL3 PYCR3 CPVL PAN3 NPRL3 DDX46 MSH2 ANKRD13A VPS35 STAT1 PMPCB ACOT8 DYNLT1 CIT GMPPA ZC3H7A MRPL14 UGDH IMMT GSTO1 RNF40 RIOK2 XRN1 MAGT1 TTC27 PIP PRPS2 DCTD TRUB1 TRMT5 RPL15 AP3S1 WDR59 PGM1 CTSD RPS4X ACIN1 INTS3 SLC1A5 TSFM NOL11 BCAS2 NUP133 THAP11 PTDSS1 TUBA1B IK LMNB2 IDH3B CASP8 PSMD6 EWSR1 RPL12 PTPN13 TOP1 UGGT1 TMEM223 PPP4R3A TOPBP1 DBNL EXOSC9 CSE1L VIPAS39 TRA2A COXFA4 MKRN2 SNW1 AGK RPS7 RPS2 PPA1 RPS17 PFAS GCAT MSTO1 NUP88 CPS1 AFDN ANKFY1 AP1S2 GET4 RPS27A PKMYT1 RB1CC1 GPN1 PIH1D1 MCCC2 RBM17 PDLIM7 ASPSCR1 PPP6C NUFIP1 ALDH1B1 MEMO1 TCEA1 SF3B2 SACS PLK1 NAA50 IFT172 TRIM33 SON CCT7 RCN2 UBR4 DHX16 CCT6A BLMH ABCB10 CCAR2 NUBP1 AHSA1 SULT2A1 AFG2A KPNA4 CNIH4 HNRNPL U2AF2 SNRNP40 KATNAL2 KRT2 SLC25A6 PFDN6 TOP2B HEATR6 EHMT2 LYZ PRDX1 UCHL5 RAD54L2 NFS1 RPS8 SPAG9 PIK3R4 S100A16 PRORP NCKAP1 DCD EIF4G1 PSMD13 LIG3 FBXO41 TUBB2A PDS5B RHOT2 LEKR1 NAMPT UBAP2L TCP1 USP14 KHSRP SAP18 USP5 CUL1 STAU1 EXOC4 CHCHD4 ACAA2 DCTN5 ERP44 RPL21 PDCD11 RBM14 PRKCA BPHL WDR37 ZC3HAV1 ADSS2 MTIF2 HNRNPD PSMC6 WRNIP1 RANGAP1 SUCLA2 HUWE1 U2SURP TGM3 RPL11 RAB14 KRT19 DCTN1 RPL22 RPAP3 OSGEP TRRAP WDR1 KCTD12 NARS2 PSMD4 SHMT2 NCAPH PMVK AP3D1 DDX6 MRPS25 BLM IDH2 POLR2B CDC20 DDX27 IKBKB ESS2 STIP1 MTHFS RPS5 GTF3C3 RNF115 ASS1 FOCAD PRRC2B ABCF3 RAB21 TNRC6B FUBP1 PHB1 ATP6V1A GOLGA4 EXOSC3 SRP72 KIF11 SPG7 COPS3 EEF1D STOML2 SENP3 COPA YME1L1 MRI1 INTS11 MCMBP SCML2 DNAJA1 HNRNPA0 SKP2 SMC4 GMPS HNRNPH2 DUSP9 PRPF6 NRK LARP4B RPL31 ACAD11 RUVBL1 LRSAM1 SMC2 DOCK7 TMEM263 HSD17B4 MAD2L1 KPNA6 POF1B GNL3L ABCF2 PDIA6 TBCA PGP EMD RPL7A RANBP2 MRPS22 SLIRP HSPA14 UTP4 FN3KRP RPL19 RPS15 RBM4B LYPLA1 KIF21A SND1 DOCK11 VPS4B EXOSC10 HCFC1 NUDT21 UACA EIF2B3 DDX39A ECI1 MRE11 KPLCE RDH11 DHX37 KCNK1 PGD XRCC3 CLUH TAX1BP1 ACTR1B UQCRC2 EXD2 SUPT16H SRRM1 PAFAH1B1 VPS29 TFB2M RSL1D1 MRPL39 PPM1G NOP56 MTREX ACLY GEMIN4 HELZ EIF3E ANP32E AP2A2 CAND2 ATP2A2 MDN1 PPP1R8 NOSIP DRG2 ILF3 GDPD3 DLG4 EARS2 YARS2 PSMG2 EML4 PRCC RPN1 G6PD NXF1 SETD1A TRAP1 RPS13 DNAJB1 PRDX5 RRP1B COPE RPL27A CHTOP LDHA HK2 ZFR SMARCAD1 KIF1A PWP2 CPNE1 HNRNPK ABCE1 MCAT VPS26B ALG13 AP1G1 PMM2 KIDINS220 S100A14 PIP4P1 CBS NCAPD2 MRPS34 GTF2I TUBB6 LAS1L VTA1 CBFB ARG1 ZMYM4 PTGR3 MYBBP1A EIF2A MRPS27 PDK1 CAPZB DNAJA3 ARPC1B ASNS SERPINH1 TUBB2B GNL3 DHX57 STRAP PPP4R3B TP53 NKRF PPP4R2 RPL38 DHX40 CDC123 IFT57 GLS EPPK1 TMPO POLD2 ADRM1 ALDOA HTATSF1 FUS WDR62 RPL37A RPLP2 SLC16A1 PPP2R1A NUMA1 SUGP2 SNTB2 FABP5 ERAL1 LBR TMX1 TUBB4B SERPINB12 TARDBP LAMB1 RAN AIMP1 CCAR1 CNOT1 POLE GBF1 TUBGCP2 SOD1 PSIP1 YJU2 WDR7 PPP6R3 SLK EEFSEC PSMD7 CLASP2 RPL7 FXR1 MCCC1 L3HYPDH ETHE1 NCAPG KPRP EIF2B5 OXSR1 TTN YWHAG PKP1 IRAK1 OXA1L RPL36 DNAAF5 RPL5 HSPA5 DDX21 GNPNAT1 ECM1 GLYR1 ASAH1 PHPT1 DHX9 PFDN4 NSUN2 RAB34 NSFL1C MON2 LENG8 OPA1 WDR18 SLC25A13 CDO1 UPF1 VDAC2 RRBP1 HBA1 KRT18 FBXL13 MRPL49 ACTG1 NACA TBL3 MRPS15 RAI14 USP11 BAG3 SPRR3 SMG8 AP2S1 ZMYM2 PTPMT1 PAXIP1 SRP68 PFN1 DSC1 MYH10 ILF2 WDR41 CCT3 ATP5PO DDX5 SMPD4 CALML5 GUF1 KTI12 GSTK1 HDLBP PRPSAP1 CARM1 DHRS7B TIMM50 NUP214 TUFM OCRL DDI2 IKBKG FERMT2 RBM15 AGL GFPT1 PELO EPB41L2 VBP1 HAT1 PSMC1 RECQL NARS1 NOP2 APAF1 NIPSNAP2 WDHD1 RAP2C AP2B1 HNRNPH1 AIFM1 NOP14 UBXN1 LGALS7 AMBRA1 WDR70 ALYREF PHGDH PTPN1 ALDH18A1 MRPS31 SKIC8 PFKL MTPAP MRPS17 PDHB DARS1 HBB SEC13 TAMM41 ATG16L1 SEC23B HK1 NSF NUDT5 TSEN34 FEN1 RPLP1 HSPA6 NLE1 GLRX3 NCAPD3 MIF OGFR MRPS12 RPL23A EP300 FLNC FPGS MED16 TNPO3 LRRC47 CRYBG3 BAG4 TGM1 EIF2D EXOSC1 AP1M1 SLC25A3 ZC3HAV1L FARSB TACO1 SMU1 TTC28 SRRT CAMSAP3 SNRPA1 NAA10 IFT56 KLC1 SAE1 KIF18B SQSTM1 MYO1B TRMT1L PKM VWA8 SLC25A21 UNC45A RPL7L1 NUP205 BTAF1 AARS1 ARF4 TSC2 EXOSC8 GEMIN6 RABL3 TF PPP1CC CCT4 SUCLG1 ATP6V1H PLCG1 SRPRB UBTF DCTN4 MPP2 PLRG1 HPRT1 ZC3H15 PPIA GSDMA GMDS DNAJC7 CENPV RHOA KYAT3 PA2G4 MRPS33 CTPS1 NAT10 TPP2 MYCBP2 CCT5 MAST2 ACOT7 MIB1 EIF3A STK3 ECT2 ZNHIT3 PCBP2 ATAD3B SAMHD1 LARS1 SNRPD3 ADSL RPP30 SNRNP200 GTF3C1 S100A9 SYF2 TMEM209 CNOT10 DIAPH1 H1-3 THUMPD3 WDR11 SPTLC1 PPP1CA POLD3 LLGL1 DDX1 CANX VPS16 TUBB8 PPM1F DRC10 MAGED1 DYNC2H1 MTOR MFN2 MFAP1 CSK PRKRA NUP43 HSPA4L RPL8 KDM3B PHB2 PCK2 PRMT3 ANKHD1 LRRC40 WDR3 PRPSAP2 MACROD1 PDE12 ALDH1L1 CAPN2 RAB3GAP2 TES PDXDC1 ABHD14B ELP1 CPSF7 ELMO2 RACGAP1 SF3B3 H1-2 RBM22 DHCR7 PABPC4 GNE CHUK SYNCRIP MIOS WNK1 NOA1 EIF2S2 TIMM29 TXNL1 FLNB HDAC8 NCAPG2 EIF4A1 SSR4 VIM MYO1D SLC3A2 CPSF3 ILK SEH1L SSBP1 CHAMP1 PC PES1 PRKCD PHF6 NT5DC1 PSMD10 IPO7 CPNE3 DNAJB11 HADHB EIF4H SORD SHOC2 UROD VPS4A WDR75 ELAC2 RPL4 EIF3D AIP PUM1 AAR2 H1-5 RPS24 RPS3 PSMA1 MRPL16 CAMK2B TMEM33 SHMT1 RANBP1 PSMD3 SRPRA ERLIN2 RPL14 PRPF38A PIK3C2A CTNNA1 CAPZA1 FAR1 CLN6 PDHA1 YWHAQ ACOXL CPA4 PRKCI SCYL2 GNAS BCKDHA SEC22B GOT2 ACSL4 RPS15A SF3A3 MRM2 ALDH7A1

Column: 41598_2017_16695_MOESM2_ESM.xlsx-RNF17_adapted_AP-Gene_names
Caption: AP, we analyzed its ability to identify the interaction partners of the well-characterized RBUL PRPF**1**  Supplementary Table 1
Genes (865): VARS1 GADD45GIP1 PRPF3 ADSS2 RPL35 RPS19 BPHL PARP1 NUP210 ADNP SSBP1 RPL18A H1-3 HNRNPR LAP3 CAD PABPC4 NIPSNAP2 DKC1 RAN EEF1B2 PCK2 PRKCSH CAPRIN1 TCOF1 FASN SDHA PGRMC1 SBDS DDX17 YBX1 ALDH18A1 PLAA STAU1 HCFC1 SF3B6 IARS2 TOP2A HNRNPL DHX30 RAC1 SEC22B TRAP1 KPNA3 RPL11 FAU RPS5 KIF2C SNRNP200 MRPS22 ALDH9A1 MCM7 SSB SF1 NDUFA5 C1QBP WDR18 ATAD3B PDIA4 MAT2A SPTAN1 EIF4A1 CCT5 ABCE1 HMGCS1 MPG RRP1B FUS TXNDC5 CWC25 PHF6 CCT4 ETFB NAP1L1 DARS2 PHB1 MRPL19 BUB3 MRPL40 GRSF1 RPL31 RPS18 DNAJA1 RNPS1 DLST RPL21 CANX DSTN HNRNPA2B1 NDUFS8 NARS1 TARS1 CDC37 LRRC47 RPL23 MRPS31 C1orf35 TCERG1 HNRNPUL1 SRSF11 MRPL49 NOC3L SMC1A FAF2 CCT3 AHNAK LBR FKBP4 PRPF8 MACROD1 SF3B2 HNRNPM MRPL37 RPL10A NONO UQCRC2 PRRC2C PSMC3 ACADM PPIA NFXL1 MRPL33 LMNA GTF3C5 RBM14 MACROH2A2 LYRM7 CEPT1 DPYSL5 RPS23 CTNND1 TP53BP2 ATP5F1B EEF2 SON SRRT AGPS DDX23 EIF4G1 NUP214 EXD2 DLAT PRPF4 RFC5 RPS12 H4C1 EIF3A MYH10 NUP188 RABL3 ARHGEF2 MRPL24 AIMP1 EXOSC3 GALK1 IQGAP1 TXNDC12 COX5B ILF3 TIMM8A RPL23A GTF3C1 PHB2 PFN1 RANBP1 TUBB8 DCTPP1 SFXN1 RPL27A PRPF19 ABCF2 MRPL45 CDC73 NIFK ZMYM4 ERLIN2 SPTLC1 PCMT1 CBR1 PKM CSRP2 FAR1 TPR MRPL16 CBX5 FHL1 MRPS18B NKAP GPATCH4 ZNF281 TRIM28 ETF1 MRPS34 RPL7 MAP4 PRP4K P4HA1 NUCLEOLIN PDIA3 KARS1 TUBB6 TMED10 RRBP1 RBM15 NOP14 HIBCH SURF4 PFAS PDHA1 MTREX CALU MYBBP1A RAB21 RPLP1 RTCB MDC1 SNTB2 SLC1A5 NPM3 WDR43 GMDS EIF2D PSMC4 TP53RK CORO1C SRRM2 PELP1 HDHD5 HNRNPF LARP4 MSI1 SMN1 RPL35A SRSF3 NOM1 MRPL48 NOP16 RPS20 HDLBP RSL24D1 DIS3 WDR1 SF3B3 ACAA2 NPM1 IRS4 CPSF7 EIF2S2 RPL24 PES1 UBE2M DDX21 NSF CCT8 ERP29 PRKCA TOP1 H1-4 ZNF280C MEMO1 FN3KRP VCP PDHX RPL6 LRPAP1 MRPS21 NOP56 CS NUFIP2 CMAS EWSR1 NEK9 TP53BP1 STOML2 CNP HADHB TARS2 CBLN4 GMPS POLRMT HSPB1 YTHDF2 TOP2B FN1 EIF2AK2 DNAJA2 RBM3 CLN6 RPS25 PPA1 COX5A H1-2 ZC3HAV1 WDR74 EPB41 CDC5L MTHFD1 IBA57 SGPL1 EDC4 CRTAP RPS11 HNRNPC MRPL4 SNRPE SMARCA4 ACIN1 KATNAL2 PPIH BAG2 SART3 HMGA1 PUF60 PCBP1 MCM5 ACOT7 IARS1 SNRPD3 ACO2 NUMA1 PHGDH SRSF2 OAT EXOSC1 ZNF207 PABPN1 VIM RPL22 EPB41L2 CHTOP SUPT16H MRPS18A SLTM RCC1 FLOT1 HEXB TOP3B ZC3H4 RP9 ENO1 PNN NDUFS3 BLTP3A EIF3D MAP7D1 KPRP DNAJC3 SND1 HNRNPA0 COMT ATAD3A COPG1 H1-0 CNBP HADHA RPS15 DNAJB11 URI1 DNTTIP2 SUCLG1 KPNB1 ATXN2 SAFB LARP1 G3BP1 TRA2A PPP1R8 UQCRC1 VRK2 DHX36 UBA1 ME2 NOSIP NDUFB4 CCT6A EFTUD2 IDH3G COX6B1 TXNDC17 CELF1 CCT7 FARSB RET LLPH RACK1 PAICS PDE12 CSK CSTF1 RPL38 MACROH2A1 PAF1 ATP5PF PCNA PTCD3 TCP1 HSPA1A ATIC NDUFA10 MRPL14 TMPO MRPS33 HNRNPU RRP8 IMMT CSDE1 ZRANB2 TSLIG3B SNW1 YME1L1 RPL29 PRDX5 CTCF SRP14 ACBD3 CLPB MRPL18 CAPZA1 EMD ECM2 ARHGDIA PSMC2 NOLC1 CTPS1 XRN1 RPS3A RPS27A EBNA1BP2 SERBP1 MRPS30 LAS1L DBT MOV10 AHCY EIF4G2 XRCC5 RFC2 VDAC2 SMARCA5 AIMP2 SRSF7 CLIC1 HSD17B4 NTPCR ATP2A2 ZNF326 KIF11 MAP1B SMCHD1 DNAJA3 ALDOA RPA1 NIPSNAP1 TIMM50 PRRC2B POLR2A GRHPR ATP5PO STAT1 BAZ1B DNAJC10 FEN1 GCAT POLR2H POLD2 HDAC9 SF3B5 NOC2L ACLY EIF5B RPN2 XRN2 RPL17 DDX52 AP3D1 ACTG1 HSP90AA1 GOLGA4 IDH2 RCN1 FIP1L1 MRPS7 MRPS5 SRSF1 TIMM29 HNRNPDL COPA AIFM1 ARCN1 TACO1 U2AF2 RPS8 MKI67 MRPS25 GOLGB1 PGAM5 PKN2 ATP5F1A WARS1 CLTC THRAP3 TECR DDX50 TF P4HB ETFA NCAPH FECH KHSRP PGD NKRF SNRPD1 RCN2 RPL12 RPL13 PAK4 RPS7 PHF5A HNRNPA3 PRPF6 TOMM22 SUPV3L1 IGF2BP1 RPL34 TBL3 STIP1 GFM1 DCTN2 FTSJ3 TES CKB SSRP1 DDX5 FKBP2 PYCR3 RPS2 SLC25A5 MRPS23 RPS15A TOR1AIP1 XRCC6 SMC4 RPL30 EMC4 CNPY2 ELAVL1 LMNB2 MRPL28 TUFM NOP2 DDX41 ABRAXAS2 NUP37 MRPS35 YBX3 RUVBL1 DCAF7 ABCA13 FUBP1 RAD21 RAB5C DDX6 DCD SLC35F4 DYNC1H1 DYNC1LI1 HNRNPAB PLK1 TUBB GOLIM4 GTF3C4 RARS1 EIF1AX PDIA6 ACTB HSPA8 FRG1 PFKP DAZAP1 RPS17 RALY ILK MRPS9 RPN1 NSA2 KTN1 LARP4B RAB7A HEXIM1 TSFM SMC3 HINT2 LARS1 MRPL47 RPS9 POLM GANAB PSMC6 POLR1C DLGAP5 BOP1 PSMD1 DAGLA RPL14 SDHB LRPPRC ERLIN1 MRPS26 MRPS2 SLC25A3 JUP GLO1 WDR3 NHP2 GSTP1 H1-10 PDCD11 AFG3L2 PRDX2 HNRNPH2 FBL CPNE3 SERPINH1 UBAP2L HTATSF1 OXCT1 EEF1D MTDH PRDX1 TRIM25 MCM4 HSP90B1 CKAP4 IDH3B ACP1 DDX1 SF3B1 POLDIP2 WDR6 CYC1 SMU1 RPL9 SUB1 RNF40 MRPL55 PIP4P1 UPF1 TLN2 MRPL2 RFC1 EXOSC10 LUC7L2 EIF6 FAM120A TRA2B MRPL44 RPL5 DCTN4 HNRNPH1 GART PSMA6 NMD3 MRPS15 UTP4 RPL7L1 EPRS1 MRPS17 NELFE NAMPT UCHL1 PYCR2 SUCLA2 PRPF31 PSMD4 YARS1 RPS6 TOMM20 SRP68 GNL3 HAX1 MID1 ATP5F1C PRKAR2A DPM1 SFXN3 TIMM44 ADAR RPS16 TBL2 NUP107 PRDX4 TP53 EEF1G SNRNP70 DDX27 DSG1 HSPA9 SDCBP GTPBP4 RPSA HDX HNRNPK MRPL41 RPS3 MRPL57 PABPC1 MRPL15 RPL4 RPL3 PSMD3 SLC25A11 MCCC2 FLNA NDFIP1 MRPL13 NAP1L4 SARNP CACYBP CCT6B EIF2A RPL8 CCAR2 RCC1L KHDRBS1 SLC25A13 GNL3L ERH DHX40 AP2M1 DHX15 EIF3G RPL15 DDX10 MIF GAPDH VTA1 MRPL46 CCDC124 ABCD3 MYO1C NUDC IGF2BP3 ENAH RRS1 PA2G4 RAD50 HSD17B10 MAPK1IP1L PSIP1 SNRPA1 MRPS28 MKRN1 SMC2 SENP3 ARPC3 DIMT1 EIF2S1 FUBP3 SEC24C MYEF2 PLRG1 SUGT1 RPS13 GFPT1 PDHB PUS1 MCAT CCT2 PSMD2 RPLP2 SFPQ MYH9 SRM ERP44 RPL27 IK FARSA HNRNPD SRSF9 BCAS2 ACAT1 PRRC2A FAM76A MRPS14 RPS24 RBM39 PTGES3 RNH1 RPS21 IDH3A MCM3 RPS29 GMPPB STMN1 SFXN2 AARS2 CCDC47 HSP90AB1 EIF3I LDHB MSH2 BRIX1 CFL1 ALDH5A1 HSPD1 RNF17 SSR3 RO60 SLC25A4 RPL28 TAF15 RPL32 CCNT1 HSPA5 NUP93 GTF2I CLPX BCLAF1 CCAR1 NSUN2 RPL7A SLC25A6 RPL19 CALR RPS4X TBCA PSMC5 SRP9 OGDH LONP1 TARDBP RUVBL2 RPS14 NUP155 MTHFD1L SF3A3 RPL18 DDX46 SF3A1 PRKDC PPP1CA RRP15 RSL1D1 PGK1 CSE1L ZC3H11A PIN1 RACGAP1 SEC13 RPL36 RRP9 QRSL1 RPL37A ALYREF EIF4H PPAN NXF1 LMNB1 DHX9 BAZ1A DSC1 DSP NOP58 UBTF TRMT1L

Column: 41598_2017_16695_MOESM2_ESM.xlsx-RNF17_conventional_SILAC_AP-Gene_names
Caption: AP, we analyzed its ability to identify the interaction partners of the well-characterized RBUL PRPF**1**  Supplementary Table 1
Genes (761): THNSL1 MRPS18B H1-2 PPIH VPS26A RPS19 TUBB LARS1 IGF2BP1 AGK RCC1 RPS3 NACA HDHD5 HSP90AA1 RPS23 SUB1 KYAT3 TRIM23 HK1 MRPL22 TCOF1 MRPS21 RPLP1 CBX5 LONP1 EIF4A1 EXD2 EIF2AK2 RPL15 KPLCE RPL12 OTUB1 SRSF11 NSUN2 RAB21 PRPF19 CDC5L UQCRC2 SRP72 MRPL16 CSPG4 EPRS1 HSP90B1 BAG2 FHL1 RPS18 SRSF8 CFL1 AP3D1 DAZAP1 RPS6 UBA52 H2BC26 DDX41 HSPA9 GMPPB NELFE RPL5 CSTF1 PSMC2 FAM120A EEF1D PGLS ABCF1 FARSB CLPX MRPS2 TMX1 SURF4 RPL18 SRSF1 VDAC2 RPL37A SDHB POGZ CTPS1 EIF2S2 BLVRA MRPS33 YTHDF2 HADHB POLRMT VIM RPS3A PRDX1 PRKDC RPS2 RPL23 TARS2 H3C15 DPYSL5 LUC7L3 ECM1 PRPF31 MRPL17 PFAS VPS35 MRPL49 RHOT2 HNRNPH3 SNRPA1 MRPS23 MPG SF3B2 LRRC47 MCM7 PIP NPM3 HMGB1 HMGA1 MRPL4 SLC25A19 MYEF2 RPL22 MDH1 NANS CASP14 PNP UBAC2 PHGDH NPM1 TUBA1C NAMPT TRMT1L COXFA4 DSG1 ACOT7 PHB2 ATP5F1C EIF6 RPL13 MEMO1 CPSF6 FARSA RPL29 BCAS2 MTHFS PIP4P1 LARP4 DHX30 HNRNPM LMNB2 HIGD1A CKB COMT SERPINI2 RPL36 HSPD1 ABCF2 RMDN3 P4HB XRN1 SMC1A GTPBP4 EIF4A3 CALML5 PGP RAN SLC25A4 H1-3 HNRNPA3 NOP2 MRPL33 ATP5PO ACO2 FAM76A ARF5 SNRPE NKRF PSMD4 TES HNRNPA0 DNAJC3 PGAM5 ATP2B1 RHOG CCT8 TMEM33 PMPCB RPS24 HNRNPK PSMD10 SMC3 CLIC1 ENO1 MTDH PCNA RPS16 DARS1 RUVBL2 DDX50 CRNN HADHA ZRANB2 RP9 C1QBP CSE1L RPL18A COQ8A KPNB1 ATAD3A ACLY PPM1F TUFM H1-10 SFXN1 HDDC2 DDX6 CNBP RPL38 MYO1C AGPS SHMT2 RNF17 MRPL15 ZCCHC17 NAP1L1 RPS27 WDR18 GNB1 EFTUD2 MRPS27 ELAVL1 LSG1 RPL30 MCM3 HNRNPU EIF5B GSTZ1 CCT6A ARPC3 PPP1R8 TOMM20 SETD1A NOL9 PYCR2 RNH1 RPL10A FUBP3 PSMC5 GRWD1 NCCRP1 RPL34 PDK3 RFC1 SPRR2G ANXA1 ADNP ABHD10 HSPA6 RPL17 ALDOA PFKP TPI1 NOP14 FAHD1 NPLOC4 SEC24C POF1B SRM RPS15 RECQL IMMT HNRNPF NUMA1 PRPF38B MRPS25 SGPL1 RPL9 ERP29 RCN2 RAB7A FDPS ENY2 LMNB1 OXCT1 KRT2 HNRNPH1 GFM1 ZC3H4 MRPL41 ZC3H15 DCTN5 MRPS31 HTATIP2 NOLC1 SMU1 TECR PDHA1 RBM28 RPS7 TGM3 RPA1 PSMC6 DSC1 MRPS17 NIPSNAP2 POLDIP3 HNRNPH2 MRPS14 H2AC21 WDR1 DDX46 PAICS LMNA MRPS24 SNRPD3 GOLGA4 PNN TARDBP DDX17 SLC25A5 LBR DHX15 ACAT1 RPL19 MAPRE2 ARL1 HSPA5 LDHB NARS1 ACADM CCT5 HSPB1 MYO1D MTHFD1 AHCY FTSJ3 AK2 CKM TOP1 NMD3 RTCA CLTC COPG1 SAFB CCT4 DDX18 TRAP1 XRN2 CLASRP RUVBL1 RPL24 MRPS12 GSTP1 RPL14 FUBP1 EEF2 ATP5F1B MRPS22 LAD1 GMPS PTGES3 GAPDH CFAP20 CWC22 SSR3 IK TRA2B MRPS35 SUPT16H DSP CTSD EEF1A2 ACTR1A JUP NIFK RPL35A RPL7A THOC3 HSPA8 ARCN1 FAU ABCD3 RPS20 HNRNPA2B1 BLMH FBL SRP14 SRSF2 ZC3H18 IARS2 ENO3 ZC3HAV1 DLST TOP2A GART IARS1 COPA SLC25A3 SPTLC1 SF1 SCFD1 MTMR4 MCM6 MKI67 MYBBP1A S100A9 CNP ZNF326 CS PKM NKAP CBLN4 ALDH9A1 GADD45GIP1 CMAS CCT7 SERPINB12 MRPS34 EIF2A RARS1 EMD HNRNPD STOML2 XRCC6 TIMM44 MRPS28 LRPPRC DIMT1 H1-0 CAD DKC1 MRI1 ALDH18A1 MSI1 CBR1 MARS2 ERH ACP1 PFN1 SSRP1 RPS29 MRPL55 PHF6 DARS2 MACROH2A2 NUP93 IDH2 PSMC3 SSU72 TP53RK HNRNPDL KCMF1 MIF DNAJA3 RPS13 TM9SF3 SLC25A13 DDX5 FUS AP2M1 ACIN1 GPATCH8 EEF1B2 MRPS7 H4C1 CSRP2 MRPS26 HAX1 PDIA6 RBM39 SFPQ GGCT SEC22B SRSF9 ATAD3B S100A2 NEK9 U2AF2 PSMC1 PDIA3 PPIG DLD SPG7 CCT3 AFG3L2 PPIB HAL SF3B3 HSP90AB1 LRRC40 RRP8 CBS RRP15 CANX TRIM28 MKRN3 RPL4 SLC25A11 TBL3 NUCLEOLIN KHDRBS1 TRA2A PRPF8 SON ETFB NOP58 MCM5 SDHA TSFM SDF2L1 PTCD3 RPN1 ARL3 RPL31 PES1 WARS1 RBM14 SUGT1 PUF60 FECH SERPINH1 PA2G4 NUP214 PDHB RPS14 MIA3 RAB13 NSF PTPN1 YME1L1 UBTF TFAM ACAA2 RPS15A RPL23A TIMM50 MRPS15 SEC13 FASN SENP3 LANCL1 TXNDC17 NGDN HMGB2 FKBP2 DDX21 AK1 PRDX2 LYZ SUPV3L1 RPL27 BAZ1A S100A8 SLC25A6 DAP3 ALYREF RPS27L SRRM2 RPS25 DPM1 CAT PYGL PRPF40A DCD CKAP4 SAMHD1 RPL21 CDC37 NKTR LDHA ADAR ECHS1 PRDX3 MTIF2 ILF3 PRMT1 SNU13 PSMC4 CDC27 TGM1 RNPS1 HINT2 NARS2 PRP4K SRSF7 IDH3B ATP5F1A ALDH1L2 RTCB UCHL1 ENTPD8 TUBB8 MCM4 PHB1 RPL27A SF3B1 THRAP3 RPL28 NDUFA10 SFXN4 ALDH6A1 KPRP SNX27 DNAJB11 TMPO BCLAF1 TARS1 AARS2 ARG1 RSL1D1 IRS4 TUBB3 CAPN2 ATP1A1 SLC25A1 YTHDC2 PYCR1 HDGFL2 CBR3 LGALS7 RRBP1 SND1 ARGLU1 KARS1 VCP AKAP8L CACYBP EWSR1 SSBP1 PDXP CSTB DIS3 SNRPD1 MRPL43 MCCC1 TRIM25 CCDC124 EIF2S1 STAU1 LUC7L2 MRPL47 RBM25 PGM1 EIF4G2 ALDH5A1 PPA1 SUCLA2 NCAPH RPL32 ARL8B SAE1 COPE RO60 RFC5 LAMB1 NONO RCN1 SART1 MDC1 NXF1 C2orf72 SRRM1 SART3 SNRNP200 LRRC59 TLN2 PSMB1 WDR3 MRPL14 SRSF3 ZC3HC1 URI1 RPL11 PKP1 SUCLG1 SLIRP TUBB6 HSD17B4 RPS8 EIF4E EEF1G HUWE1 RPL35 FAF2 RPL10 TACO1 DDX27 RPL3 MRPL23 NOP56 SBDS EIF3D PCBP1 SRRT MCCC2 HSD17B12 DEK ERLIN2 SREK1IP1 ACSL3 VDAC1 DHX9 UQCRC1 HSPA1A U2AF1 SFXN3 RPS11 CDIPT HACD3 SERBP1 RACK1 RAD50 SRP68 CTNND1 XRCC5 PML ETFA IDH3G RPS9 NFXL1 MRPS9 AHSA1 CPNE3 KATNAL2 C1orf35 RPS5 RPS4X RSL24D1 TCP1 GTF2I MTHFD1L PDIA4 PGK1 AIFM1 GSDMA RPL7 PARP1 RANBP1 TXN CHCHD3 GCAT DPY19L1 GNL3 ALDH1B1 MRPL45 RPS17 RPL8 PPP1CA MANF HNRNPL RPLP2 FEN1 ANXA4 AZGP1 MRPS5 BUB3 RPSA RPL6 PPIA SREK1 MACROH2A1 FABP5 ATP2A2 MDH2 PLAA PCK2 PITRM1 SRSF5

Column: 41598_2017_16695_MOESM3_ESM.xlsx-ARIH2-Supplementary_Table_2_Summary_of_adapted_AP_interactome_analyses_for_the_six_RBULs
Caption: Using our adapted AP, we identified between 9 and 4**2**  Supplementary Table 2
Genes (474): RPL35 KIF11 AIMP1 POLR1B COPE GALK1 CIAO2B GNE RPA1 TRMT1 DDX1 HK2 NUB1 ZC3HAV1L UBAC2 GFPT1 EIF3C PSMA1 FARSB SRP72 FHL1 CCT7 PHGDH RPS4X TRABD DYNC1I2 TUBB6 EIF4E CTBP1 RTCA CBR1 POLR3A NT5DC1 PYCR3 ACTA1 RNF40 KARS1 DDOST KPNB1 OTUB1 PSMC5 RPS27A CAD RPL23 CAMK2G LSM12 ASS1 SEPTIN9 APPL1 RPL18A ABCF2 PGM1 TCP1 CIAO1 RRAGC RPL10A LPCAT1 MCM4 EARS2 DSTN ABCF3 TBL1XR1 EML4 MTPAP RPS3 UNC45A SRP14 EIF2S3 RAP1B SEC16A GAPDH SNRPN CFL1 PAFAH1B1 EPB41L2 SEC24C MYCBP2 PAPSS1 NAA15 EEF1B2 YWHAZ MAGED2 TRIP6 NARS1 TRIM28 SUPT16H EXD2 CTPS1 SUCLG2 COPG2 TUBB2B TP53RK HDAC1 ARIH2 CDC37 PRPS1 NUCLEOLIN KIF5B CAMK2D HUWE1 LMNB2 AP1M1 DCTN1 OGA RPL11 RFC5 RAD21 EIF4A1 ADSL CHAMP1 GSPT1 SRM PSMC2 SNRPD1 RPS3A RPS15A DCTN2 RHOT2 PFN1 SNRNP200 PSMD10 VPS35 DCTN5 PTGES3 RAN RPL4 AAAS TUBB2A XRCC5 SFPQ CCNT1 RRM1 WDR82 FLNC MYBBP1A SBDS ACP1 PRMT3 PKN1 ITPA GSTO1 PCNA EPRS1 MAD2L1 LDHB PDCD6IP CAPZA1 EIF3F GMPS FEN1 CAPN1 SMPD4 MAT2A RPS2 MCM5 PPM1G DCTN4 AP2A2 UTP4 RPL37 MYO6 RPS7 USP14 UCHL5 ACADSB AAMP EDC4 PRPSAP2 MRPS34 RPL3 AHSA1 PSMC3 KPNA6 HSPB1 CSE1L TUBA1B STAT1 MRPS15 PFKP MRI1 RPL9 RPL8 NAMPT BCKDK DARS1 ACBD3 COPB2 DYNC1H1 RNH1 BUB3 WDHD1 ATAD1 PRKCI EIF2S2 TRIM25 NCKAP1 PSMC4 PELO EIF2A GAK DNAJA1 RPS25 RPL38 MSH2 CLIC1 PGP SGPL1 AKAP8L SRP54 COMT GYS1 ACOT7 NEK9 PSMC6 PYGL NEDD8 RTCB NSUN2 DIAPH1 ARL8B HPRT1 ARF5 PRDX2 CCT8 PKM GTF2H2 GART PTDSS1 MCM6 EIF5A SRRT PPP2R1A HELLS ATL2 CCT6A NMD3 RPL23A PCBP1 RPS18 PA2G4 PSMG2 ASPH ABCE1 RPL28 ZC3HAV1 IARS1 ACSL1 SAMHD1 DCAF7 PYGB NANS PTPN1 SND1 RPL7 ARCN1 RNF138 IGF2BP3 SMC2 RPS13 ASCC3 NUP188 PSMD2 FASN TRMT1L MCM7 QRSL1 PFAS TUBB DNAJB6 CHD4 RPLP2 SMC3 FAU GPT2 RPS29 CDC20 PGK1 TXNDC17 NPLOC4 ALDH2 CEP170 COPZ1 PPP6C SMC1A NCAPH POLR3B SRP68 POLD1 PPIA ATP6V1H RPS23 ANKFY1 HSP90AB1 PRDX1 CAND1 TIAL1 RPL26 PHF6 EEF2 RPS6 RPL31 EIF4A3 RPL12 NVL SMC4 KPNA2 SLC25A20 AGL CPS1 DDX6 AGK CLTC LITAF RFC3 EIF1AX COPA DIS3 TUBB4A TRMT10C TARS1 WDR1 ACTR3 ASH2L FAHD1 CDK5 PPP2CA HBS1L RPS17 MSI2 RPLP1 TUBB4B VCP AHCY CHERP RPS11 CAPN2 YTHDF2 EEF1G DOCK7 CHD8 DDX19A CCT2 RPS24 ACLY RPS27 TUBB3 RPL36A SMU1 MAPRE2 RPL13 PGD ACTR2 ATIC MRPS21 DNAJA2 WARS1 RPS20 PLAA COPB1 RNF20 RUVBL1 OCRL FNDC3A RPL24 MRPS26 RANBP1 RPL13A RECQL RPLP0 POLR1D ZGPAT HSPA1A IGF2BP1 ZC3H7A NCBP1 PSMG1 RPL37A SAE1 CCT5 CALU CSTF1 ADSS2 EIF2AK2 DHX15 FAM120A LRRC40 AIMP2 RPL17 MTREX BLVRA RPS9 RPL14 ESD ZC3H11A CTNNBL1 HSP90AA1 ACAT2 PPM1F RARS1 TUBG1 MMS19 TUBGCP2 RPL19 PSMD3 SEC31A MID1 PCCB COPG1 TBCB PKN2 ARF1 CYB5R3 AP3D1 HTATSF1 MSH6 SLC25A25 ASNS PFKL ILK DDX39A UBE2M RPL22 NUP205 RANGAP1 HNRNPF SDHA DHCR24 HSPA8 ZMYM4 PPP1R8 VTA1 RPL21 ACTR1A MTHFD1 THOC3 LRRC47 IK EIF4G2 GANAB EEF1D RPS15 RPL6 CLUH RPS16 PDE6H UROD RPL15 RPS12 LARS1 RPL34 CSNK2A1 NSF PSMC1 ATL3 HDDC2 CDC45 RPL7A ELOC NUDT5 PCBP2 FSCN1 CNP CCT4 CCT3 DYNC1LI1 CUL5 MRPS25 NAP1L1 TES CARM1 RPS10 DHX29 XRCC6 RAB1B

Column: 41598_2017_16695_MOESM3_ESM.xlsx-MEX3B-Gene_name
Caption: Using our adapted AP, we identified between 9 and 4**2**  Supplementary Table 2
Genes (394): RPS27A TIMM50 HSPE1 ATP5F1B EEF2 NTPCR RPL26 RPL7A EIF4G1 FASN CBR1 TCP1 EEF1D ARF3 CPSF2 DNAJB6 RPL29 RPS26 MRPS17 RPL17 YWHAG SMC3 PA2G4 NAMPT RPL38 SF3B6 SQSTM1 DNAJA2 CALM2 NARS1 ADSS2 RPL9 PDCD6IP EIF2S1 HUWE1 PFN1 HNRNPR SNRPD3 CKAP4 MYO6 ALDH1B1 METTL13 FBL CCT7 PHB2 FHL1 DDX1 TIAL1 EIF5AL1 HSPD1 WDR75 NANS MCM7 BLM TOP2A POLR2H RPS23 DIS3 PTGES3 PFAS KPNB1 AGPS FARSA RBM45 AGO2 FTSJ3 TNRC6A SMU1 NOP2 SLC25A5 RPS15A FARSB RNPS1 FEN1 EPB41 MRPL14 NPM3 H2AC14 POLR1C MRPS28 IARS1 SDHA IRS4 DDX41 PIP4P1 PRPS1 SEH1L SSRP1 PSMC6 DDX46 TP53 SRP14 HSPA5 AHCY RPL28 RANBP2 EIF3D WDR6 ARCN1 MTHFD1 NOM1 RPS11 TUBA1B CBX5 NUFIP2 SRM TARS1 RPL13A MRPL44 ENO1 C1orf35 ERLIN2 MOV10 MRPS27 WARS1 UQCRC1 PSMC5 H1-2 NOP58 DDX27 TUBG1 RPL21 SRRT EIF4A1 PGK1 PNN HNRNPA0 CCT4 MYO1C MRPL47 SEC24C CHCHD3 MRPL46 MCM5 DHRS4 EIF2AK2 RPL15 TP53RK NCAPH CNP ZNF808 SMC1A ZFR RPL4 TRIM25 TRMT1 MRPL50 PRPF8 PHF5A CSDE1 RNH1 DDX21 PHGDH SNRNP200 HNRNPC EPRS1 PAFAH1B1 MRE11 AKAP8L SF3B3 YWHAZ CCT5 CAMK2D DYNC1H1 UPF1 NAT10 RPS17 TUBB4B PPP1CC RBBP4 NOP14 HNRNPA3 SLC25A3 HBS1L VCP COPB2 PABPC1 RAN CDC5L RANBP1 COPE NPM1 AP1M1 ZMYM4 RPL22 PSMC2 PYGL ACTL6A GATD3 ZNF326 ZNF687 DHX40 RPL31 RPS8 RPL34 RPS5 RAB21 SNRNP70 MAPRE2 CPEB4 RPS10 EEFSEC RHOT2 TXNDC17 RPS25 SLC25A6 COPA LONP1 POLR3A RPL13 CPNE3 PCMT1 BUB3 WDR82 FDPS TUFM PSMC4 ABCF2 TRAP1 KPNA2 ZNF592 SNRPE YWHAH CAPRIN1 RPL36A DNAJC3 RPL10A EIF4E RPL19 MRPL27 H1-0 HNRNPAB RPL12 UQCRC2 SCFD1 PRRC2C PABPC4 ARIH2 HSP90AA1 NAA15 HK1 TUBB2A PRPF19 RFC1 HSP90AB1 SRSF10 NDUFA10 RPS4X SMARCA5 ARPC1B EIF3C HELZ RAE1 ACOT7 GSPT1 NOP16 AP2B1 TRIM28 IGSF9B XRCC5 PCBP1 KIF5B CXXC1 PSMG1 H3C15 ATP5F1C UTP14A LMNB1 HSPA1A IARS2 CHTOP CCT8 POLR1A PPIA RPL10 SRP72 RPS29 RPL23A MACROH2A1 MRPL40 MKI67 NUP214 CFL1 PCNA MCM6 XRCC6 FAU H4C1 ACLY H2AZ2 RPA1 YWHAE SYNCRIP RPLP2 CAD RPL35 VTA1 CBS PDCD11 RPS9 DHX29 MYCBP2 GRK6 MIF RTCB SF3B5 VARS1 EEF1G MEX3B RAB13 PYCR1 ZGPAT GOLGA4 G3BP1 DNAJA1 DPM1 MRPL57 PFKP RECQL MYH9 DCAF7 RALY SSB RPL23 MEX3C KIF23 PKM DHX36 SERBP1 RPS19 POLR2B RPL18A TUBB RUVBL2 HNRNPD RPS2 RPS18 ANKHD1 NSF RUVBL1 XRN1 CSE1L FAR1 RPL37A AP2A1 RARS1 RPL7 RPS7 YTHDF2 PDE12 NOP56 DLD YWHAB RPL11 HIGD1A RPL30 HSPA8 CDK5 NSUN4 LSG1 SNRPN EIF2S2 RPS24 CDC20 GTF3C1 CCT3 SRP68 DYNLL1 RPLP0 SBDS KARS1 PRPF3 CCT6A NUCLEOLIN RPS3A TES SLC25A11 MRPL11 AIMP1 NOLC1 RPL24 RPL26L1 RPL3 DNAJB11 PPM1F TFAM GART ABCE1 EFTUD2 GTF3C3 IDH3A H2AC6 PFKL HSPA9

Column: 41598_2017_16695_MOESM3_ESM.xlsx-MKRN1-Gene_name
Caption: Using our adapted AP, we identified between 9 and 4**2**  Supplementary Table 2
Genes (285): LARS1 KARS1 IGF2BP2 EIF5A NXF1 RPL18 PHF6 PURA TPR ALDH9A1 RPS6 PRKCSH EIF2S1 ACAA2 RPS25 RBM15 SERBP1 RPS24 RPS20 RPL7A RPL18A RPL3 IGSF9B SSRP1 AHCY POP1 TRIM25 AP3D1 ECHS1 KTN1 MRPS33 RPL4 GOLGA4 NSUN2 MRPL55 FHL1 RPS9 ERP29 MCCC2 FUS CCT6A NUP93 DDX17 SSB CHTOP GSPT1 VCP DEK PCNA HELZ NDUFA10 CCT2 CHCHD3 YTHDF2 PRDX5 HADH RPL10A MRPS31 SLC25A6 RPS27A FUBP1 NOC3L RPS27L IRS4 RPL31 NUFIP2 RPL9 U2AF1 RCN1 TIMM50 EIF2A AGO2 RPL28 LAP3 RPS8 HSPA9 CMAS HSPA5 FARSA XRCC6 PA2G4 SFXN1 CCT4 RPS4X ZNF512 DDX41 RAN DDX6 SND1 SLC25A5 LRRC47 STAU2 ILF3 GRSF1 RPL26 DIS3 RPL19 CCT5 POLR1C RPL15 DDX5 RPS16 MOV10 RPS15A IGF2BP3 PRPF31 CPSF7 MYBBP1A RPL5 HSPA1A PHGDH EIF4G1 YBX3 RPL13A MRPS21 PDHB POLR2H MRPL12 SARNP IARS1 GFM1 RPL27 RCC1 UBAP2L RPS19 RPS12 RPL11 BAZ1A RPS3A PYCR2 DHX30 PRRC2C TFAM PABPC1 RBM8A XRCC5 PARP1 BLM DHX36 NUCLEOLIN LARP4B G3BP1 MRPS15 RPL10 CAD RMP64 PUM1 GNL3 EEF1D RPL34 PFKP SSR4 MIF HSPA8 DLAT HNRNPD CCT8 RPS18 YBX1 RPS3 AFG3L2 PTBP1 RPS10 PFN1 HMGB1 COPG1 PABPC4 RPS11 RANBP2 KIF5B FAU MRPS35 ACADM ABCD3 SMC1A RAD50 RPL23 CBX3 PDIA4 TUBB4B CCT7 RPL23A STIP1 HSP90AB1 HNRNPH3 RPL35 TSFM RFC1 TUBA1B MKRN1 IDH3B EXD2 RPL27A RPS13 RPL24 GPATCH4 RPL21 IGF2BP1 PRPF6 C1orf35 WARS1 FUBP3 RPS26 PRKDC ABCF2 RPS23 RRBP1 TXNDC17 SENP3 PPIA SF3B3 RPS2 ACLY TUFM TUBB CALM2 LRPPRC RPL36 PITRM1 OXCT1 HSPD1 RPL35A MRPL11 ILF2 ETFA RBM39 UPF1 DDX1 ATP5PO ATP1A1 STT3A RPL14 CBR1 RPL12 TNRC6B RPL38 ALDH18A1 MSI1 RPL29 RPL17 SYNCRIP RPL7 RPL13 RPS7 RPS15 TCP1 ATP2A2 AK2 RPL30 RPL8 ATXN2 HADHA SUCLG1 PRRC2A MYEF2 CKB FEN1 PYCR1 RUVBL1 TSLIG3A ATAD3A HELZ2 MCM5 HNRNPL ERLIN2 RPL6 EIF4G2 DLST MRPL46 CLPX ZC3HAV1 RPLP2 EEF2 EIF2AK2 RPLP0 KHDRBS1 CCT3 COPA RTCB SHMT2 HNRNPM RPS17 FAM120A RPL32 CLPB
